Paper: PMC12824688
Gene lists read by software from the paper's tables and supplementary files (Rummagene). Names were converted to human gene symbols, whatever the organism studied; row order is not kept.

Column: BLOOD_BLD-2025-028902-mmc2.xlsx-st4b-unified-hea-concordance-supplemental_Table_4B_Concordance_between_clinical_and_bloodTyper_reported_types_at_the_level_of_the_unique_HEA_types
Genes (10): ACHE, AQP1, ART4, BCAM, CR1, ERMAP, ICAM4, KEL, SLC14A1, SLC4A1

Column: BLOOD_BLD-2025-028902-mmc2.xlsx-st4c-hea-hpa-concordance-additi-supplemental_Table_4C_Concordance_between_clinical_and_bloodTyper_reported_HEA_and_HPA_types_for_the_additional_samples
Genes (12): ACHE, AQP1, ART4, BCAM, CD55, CR1, ERMAP, HPSE, ICAM4, KEL, SLC14A1, SLC4A1

Column: BLOOD_BLD-2025-028902-mmc2.xlsx-st4f-overall-validation-Supplemental_table_4F_Summary_of_HEA_and_HPA_types_which_can_be_typed_by_the_Axiom_array_and_bloodTyper_algorithm
Genes (12): ACHE, AQP1, ART4, BCAM, CD55, CR1, ERMAP, ICAM4, ITGA2, KEL, SLC14A1, SLC4A1

Column: BLOOD_BLD-2025-028902-mmc2.xlsx-st4f-overall-validation-Unnamed_1
Genes (21): ACHE, ACKR1, AQP1, ART4, BCAM, CD109, CD55, CR1, ERMAP, GP1BA, GYPA, GYPB, ICAM4, ITGA2, ITGB3, KEL, RHCE, RHD, SLC14A1, SLC4A1, SMIM1

Column: BLOOD_BLD-2025-028902-mmc2.xlsx-st7-pgs-ferritin-Unnamed_5
Genes (38): ABO, ASGR1, AXIN1, B4GALT1, DPP8, DUOX2, EGLN3, ELL, F5, FN1, FNBP4, FTL, FUT2, FUT6, GCKR, GLP2R, HFE, HK1, IARS2, MAFB, MS4A7, MTMR4, NOD1, OTOP3, RP1L1, RYK, SLC11A2, SLC25A37, SLC40A1, STAB1, TH, TMPRSS6, TRIB1, VANGL1, VEGFA, WDR43, WNT4, ZNF500
